Paper: PMC12057009
Source: Rummagene, which extracts columns of genes from supplementary tables. Genes are given as human symbols even where the study used another organism, and not in the table's order.

Column: 12967_2025_6516_MOESM1_ESM.docx-0-Genes
Genes (9): CTSB CTSL GAPDH HLA-DMA HLA-DQB1 PSME1 PSME2 TAP1 ULK2
